Source: Rummagene, which extracts columns of genes from supplementary tables. Genes are given as human symbols even where the study used another organism, and not in the table's order.

Genes (60): ABR, MCHR1, GRAMD1C, MMP1, MFAP3L, PBX3, POPDC3, TMEM231, OS9, NTN1, NUDT7, S100A11, GARNL3, DPF3, CFAP61, CHST6, KCNE4, EQTN, STK17A, SPARC, PMEPA1, SYNJ2, PDLIM4, KLHL21, TET2, CXXC5, TIPARP, SLC16A2, ZMYND10, CD109, SCAPER, BMP1, TRIM47, TEKT1, ADAMTS15, KIRREL3, GLYATL2, CTNNA2, GLG1, SPAG1, ITPRIPL2, CFAP52, ELN, ATP11A, SAMD11, CNGA3, ANTXR2, MOB3B, MFAP4, CCDC80, LRRC46, FLT4, LRRC8B, CTSB, RNF19A, B4GAT1, MPP4, COL16A1, BBOF1, PLPP1
Column: 41467_2019_14266_MOESM12_ESM.xlsx-Table_s11_hoffman_cellModeling-Unnamed_0
Caption: interaction modeling method originally presented for methylation data to one of our deconvoluted RNA-seq datasets3**8**  Supplementary Data 8

Genes (59): OS9, SYNJ2, COL16A1, PMEPA1, CFAP52, MFAP3L, MPP4, MFAP4, CFAP61, TIPARP, GLG1, FLT4, BBOF1, DPF3, SCAPER, SAMD11, LRRC8B, ANTXR2, MMP1, SPAG1, ABR, GLYATL2, CNGA3, PDLIM4, CTNNA2, PLPP1, BMP1, TEKT1, TET2, GARNL3, CD109, SPARC, ZMYND10, ATP11A, KIRREL3, EQTN, NTN1, KCNE4, ITPRIPL2, GRAMD1C, CTSB, LRRC46, KLHL21, SLC16A2, MOB3B, STK17A, PBX3, ELN, TMEM231, TRIM47, CCDC80, POPDC3, NUDT7, CXXC5, CHST6, ADAMTS15, S100A11, RNF19A, MCHR1
Column: 41467_2019_14266_MOESM12_ESM.xlsx-Table_s11_hoffman_cellModeling-Symbol
Caption: interaction modeling method originally presented for methylation data to one of our deconvoluted RNA-seq datasets3**8**  Supplementary Data 8

Genes (146): LIX1, GNG8, GPC2, RPH3A, ADM, PLP1, GJB6, NFIB, TRIM71, TMEM144, TRIM67, TF, LGI3, PLEKHB1, PTGDS, APOLD1, PRDM14, ST8SIA2, TESPA1, RCAN2, CLDN6, HBA1, APC, CRIPTO, FEZF2, MAL, SOX11, HSD17B6, MN1, SLC4A1, IGSF3, SERPINE1, DPYSL3, IGFBP5, DOK5, ITPKA, FABP7, RERGL, CYP2S1, TNC, SLA, SALL4, SNAP25, FN1, APOC1, KLF2, ELN, CRYAB, CD24, DPPA4, GABRD, SOX5, PADI2, ALAS2, COL4A2, DIO2, ANGPTL4, GABRG1, ENPP2, CLDN5, UNC13C, SHISA2, HBB, NPR3, KRT18, HBA2, MAG, C1QL4, ZSCAN10, VRTN, ERMN, NEFH, CARNS1, L1TD1, KCNS1, SPARCL1, CLU, TRH, NPPA, BHLHE22, VAMP1, CAMK2A, LIN28A, POU5F1, GJB1, HAPLN1, RGS4, MEX3A, VEGFA, ALDH1A1, DACT1, HSPB8, SATB2, GPR37L1, CCN1, TTR, CRH, SCN1B, OPALIN, IGFBPL1, NEUROD6, TMSB15A, BTBD17, ID1, AGT, ISLR2, TUBB2B, DNMT3B, CXCL14, XPR1, LYNX1, BACH2, PACSIN1, HBM, WIF1, ZFP36, SOX4, APOE, PMAIP1, SLCO1C1, NEUROG2, BCL11B, KLK6, ETNPPL, S100B, TUBA4A, NPNT, CABP1, APELA, PAK6, SNCG, MT3, DCX, MT1E, CNDP1, CNTNAP1, RAMP1, MOG, LPL, DRAXIN, HBG2, AHSP, MBP, COL4A1, KRT8, CST3
Column: 41467_2019_14266_MOESM10_ESM.xlsx-Table_S10-Unnamed_1
Caption: (iPSC, early-, mid-, and late-fetal cortex, and infant, child, teen, and adult cortex) using 1**6**  Supplementary Data 6

Genes (203): SATB2, EDIL3, ATP1A2, KPNA2, CLU, TNR, UGT8, PLP1, FGF12, SLC1A3, TOP2A, TUBA1A, ZFP36, TMEM97, P2RY12, VIP, F3, MAP1B, CEBPD, TMEM144, QDPR, CRYAB, S100A11, PHPT1, CREB5, SLAIN1, SLC1A2, MEGF11, INSM1, TF, TM4SF1, GABRA1, MLLT11, MSR1, PON2, CCK, LUZP2, SEMA5A, TUBB, PEG3, CNDP1, CKS1B, AIF1, SLA, CCNB1, IFITM1, APOLD1, SYT1, PNMA2, GPR183, GNG5, L1TD1, GAD1, CCL3, NRIP3, TMSB10, RPS4Y1, A2M, PLEK, HAS2, MLLT3, LIN28A, OPALIN, SPARC, RGS1, VSNL1, CXADR, TMSB15A, CRISPLD2, SYT4, CD24, PIP4K2A, TNC, NELL2, SYNE2, XYLT1, PMP2, SPP1, NFIB, OLR1, ALOX5AP, MT2A, RAB31, S100B, TACC1, CD9, RANBP3L, CXCL8, PDZD2, DPPA4, LAPTM5, DMRTA2, ANXA1, TSPAN7, ABRACL, DNMT3B, VIM, HLA-DRB1, CA10, MDK, CD53, GABRB2, B3GNT7, BCL11A, HLA-DRA, CKS2, SRGN, HLA-E, AGT, DPYSL3, SERTAD1, MOG, MT1G, SERPINI1, CNMD, MCM3, IL1B, MT3, CLIC1, RTN1, SCG5, PDGFRA, SAT1, AQP4, IFITM3, SLC7A3, SLCO1C1, LRRK2, NNAT, GPR37L1, SOX11, C3AR1, LGALS1, DIO2, CNP, NUSAP1, FOXG1, CPE, CLDN11, SNAP25, POU3F3, OSTC, ITM2A, SPARCL1, CLDN10, CCL4, ALDOC, TIMP3, CCL4L2, ROMO1, HLA-DPA1, APOD, GSTP1, SOX4, RNASE1, PTTG1, ATP1B1, SOX6, SCN2A, ITGAX, KLF4, SCG2, NAP1L3, NFKBIA, CCDC167, DCX, PLAT, BMPR1B, HMGN2, EVI2A, EOMES, HNRNPH1, ERMN, RPLP0, ETNPPL, NEUROD6, TFAP2C, CLDND1, BIRC5, MSX1, ATP1B2, SYNPR, GJA1, FOSB, KLF6, CCL3L3, DCN, VAMP5, CRIPTO, B2M, GJB6, STMN2, MBP, PCDH15, GPR34, CD83, NREP, CD74, ENPP2, IL1RAP, ZBTB18, OLIG1, GABRG2
Column: 41467_2019_14266_MOESM8_ESM.xlsx-Table_S7-Unnamed_1
Caption: and replicating neurons, and adult neurons, astrocytes, oligodendrocytes, oligodendrocyte progenitors (OPCs), microglia, and endothelial cells23,2**4**  Supplementary Data 4

Paper: PMC6978526
